Gene lists read by software from the paper's tables and supplementary files (Rummagene). Names were converted to human gene symbols, whatever the organism studied; row order is not kept.

Genes (8): CD19, CD27, CD5, CD69, CD86, CXCR4, CXCR5, PTPRC
Column: DataSheet1.docx-4-Antigen
Caption: Click here for additional data file

Paper: PMC9532522
